Source: Rummagene, which extracts columns of genes from supplementary tables. Genes are given as human symbols even where the study used another organism, and not in the table's order.

Genes (53): ACAT2, ADAMTSL4, ALDOB, ANO1, ART3, ATP10B, BCL2L15, CEACAM1, CEACAM5, CLCA1, COMP, CTTNBP2, DAPK1, EGFL7, ENO2, EPHB2, ETS2, FABP4, FLNA, FSTL3, FUT6, GABBR1, GGT6, GIPC2, H2AC16, H4C8, ISYNA1, ITLN1, LRATD1, MC1R, MYB, NAT2, NLGN2, NOS2, NOX1, PARM1, PLCB4, POU5F1B, PPP1R14C, RUBCNL, SCT, SELENBP1, SERPINE1, SLC43A3, SLC44A4, SPINK4, SUCLG2, SULT1B1, TNNT1, TTPA, TUBB6, VAV3, YJEFN3
Column: Table_4.csv--SYMBOL
Caption: Click here for additional data file

Genes (222): ABCA5, ACE2, ADH1C, AEBP1, AGMAT, AGO3, AKR1B10, ALDH1L2, ALOX5, ANO1, AOAH, APOE, AQP3, AREG, ARSL, ASCL2, ATP10B, AXIN2, BCAT1, BGN, BST2, C3, C8orf33, CC2D2A, CCL18, CCL20, CD24, CDH17, CDHR1, CDX2, CEACAM1, CEACAM5, CEACAM6, CEACAM7, CEBPA, CEL, CEP290, CEP295, CFTR, CHP2, CKMT2, COL1A1, COL1A2, COL6A1, COL6A2, CREB3L1, CRIPTO, CRYBG3, CSF3R, CTSE, CXCL14, CXCL6, CXCR4, CYP2B6, DBN1, DDC, DEFA6, DPEP1, DUSP4, DYNLT2, ECM2, ENO2, ENPP3, EPDR1, ERCC6L2, EREG, ERO1B, FABP1, FAM3D, FERMT1, FGF7, FLNA, FLNC, FN1, FSCN1, FSTL3, FZD3, GABBR1, GGH, GJB5, GNG4, GPR15LG, GPR160, GPX2, GUCA2A, GUCY2C, H1-3, H1-4, H1-5, H2AC11, H2AC12, H2AC13, H2AC14, H2AC16, H2AC17, H2AC4, H2AC7, H2BC10, H2BC13, H2BC17, H2BC6, H2BC7, H3C11, H3C2, H3C3, H3C7, H4C2, H4C3, H4C4, H4C5, HCAR2, HMGA2, HMGCS2, HOXD10, HUNK, ID1, IHH, KLF12, KLHL11, KRT20, KRT23, LAMB2, LCOR, LCORL, LENG8, LRATD1, LRRC19, LTBP4, LY6G6D, LYST, LYZ, MAP1B, MEP1A, MLPH, MMP9, MSLN, MT1E, MT2A, MUC12, MUC2, MUC5B, MYO9A, N4BP2, NAT2, NBEAL1, NEMP2, NOX1, NUDT13, NXPE4, NXPH4, OGN, OLFM4, PDE4D, PHGR1, PLA2G12B, PLA2R1, PLAGL2, PLCB4, PLXND1, POFUT1, POMK, PPP1R14C, PPP1R14D, PRAC1, PRAP1, PRDX5, PRKG1, PRR15, PRSS2, PRSS23, PTPN14, PTPRO, QPRT, RAB32, RALGAPA1, RAMP1, RBP2, REG4, RNF217, RNF43, RUBCNL, RUNX2, SATB2, SELENBP1, SERPINE1, SFRP2, SLC26A2, SLC26A3, SLC30A4, SLC39A2, SLC39A5, SLC51B, SLC60A2, SPDEF, SPINK1, SPON1, SPP1, SRPX2, ST6GAL1, SULT1B1, TCF4, TET2, TFF1, TFF2, THBS2, TNNC2, TRIB2, TRPA1, TSPAN6, TYMP, UGT2A3, VAV3, ZBED6, ZEB2, ZG16, ZNF117, ZNF460, ZNF484, ZNF717, ZNF736, ZNF805, ZNF814
Column: Table_5.csv--SYMBOL
Caption: Click here for additional data file

Genes (412): ACAT2, ACE2, ACOX2, ACSL5, ACTA1, ADAM12, ADAMTSL4, AGMAT, AIF1L, AIFM3, AKR1B10, ALDOB, ANKRD22, ANKS4B, ANO1, ANXA3, AOC1, APOBEC1, APOE, AREG, ARSL, ART3, ASCL2, ATP10B, ATP1A3, AURKC, AXIN2, AXL, B3GNT8, BCL2L15, BCL6, C2CD4A, C3, C4BPA, C5AR1, C9orf152, CALB2, CASP5, CCDC80, CCL18, CCL20, CCL24, CCL28, CCL5, CCN1, CCN2, CD109, CD163, CD24, CD37, CDC42EP5, CDCA7, CDH17, CDHR1, CDX1, CDX2, CEACAM1, CEACAM5, CEACAM6, CEACAM7, CEBPA, CEL, CES3, CFTR, CHIT1, CHST11, CILP, CKB, CLCA1, CLCA4, CLDN2, CLDN3, CLEC2B, CLRN3, COL17A1, COMP, COXFA4L2, COXFA4L3, CRABP2, CRIPTO, CTTNBP2, CTXN1, CXCL14, CXCL3, CXCR4, CYP1B1, CYP2B6, CYP2J2, CYP39A1, DACH1, DAPK1, DDC, DDT, DEFA5, DEFA6, DMBT1, DPEP1, DPYD, DUOX2, DUOXA2, EDN1, EEF1A2, EGFL7, ELAPOR1, ELF3, ENO2, ENPP3, EPCAM, EPHB2, EPHB3, EPHB6, EPS8L3, EREG, ETS2, ETV4, EVI2A, EVL, F13A1, F7, FABP1, FABP4, FAM20A, FAM3D, FBN1, FCGBP, FERMT1, FFAR4, FGFBP1, FGFR1, FGFR4, FHDC1, FIBCD1, FKBP10, FLNA, FN1, FOLR2, FOXA3, FSCN1, FSTL3, FUT3, FUT6, GABBR1, GAL3ST2, GALNT9, GAS1, GDF15, GEM, GGH, GGT6, GIPC2, GJB1, GMDS, GPA33, GPNMB, GPR15LG, GPR160, GPX2, GPX3, GSPT2, GUCA2A, GUCY2C, GYG2, H1-2, H1-3, H1-4, H1-5, H2AC11, H2AC12, H2AC13, H2AC14, H2AC16, H2AC17, H2AC20, H2AC21, H2AC4, H2AC7, H2AC8, H2BC10, H2BC11, H2BC12, H2BC13, H2BC14, H2BC17, H2BC21, H2BC3, H2BC4, H2BC5, H2BC6, H2BC7, H2BC8, H2BC9, H3C1, H3C10, H3C11, H3C12, H3C2, H3C3, H3C4, H3C7, H4C1, H4C13, H4C2, H4C3, H4C4, H4C5, H4C8, HBA1, HBB, HBQ1, HEPH, HHLA2, HMGCS2, HMGN5, HNF1B, HOXA13, HOXB13, HOXB5, HOXB8, HOXB9, HPCA, HSD11B2, HUNK, ID1, IER3, IGFL1, IHH, ISM1, ISX, ISYNA1, ITGAM, ITGAX, ITGB2, ITLN1, KCNN4, KCNQ1, KRT20, KRT23, L1TD1, LAMB2, LCN2, LEFTY1, LGALS4, LGR5, LHFPL6, LHFPL7, LRATD1, LRG1, LRP4, LRRC19, LRRC31, LRRC4, LY6G6D, LYPD8, MAPK11, MC1R, MCEMP1, MEP1A, MGST1, MISP, MISP3, MMP7, MOGAT3, MRC1, MRPL12, MS4A7, MSMO1, MSR1, MT3, MUC12, MUC13, MUC20, MUC6, MYB, MYC, MYO7B, NAT2, NEBL, NLGN2, NNAT, NOS2, NOX1, NPIPB3, NQO1, NR1I2, NRP1, NXN, NXPE1, NXPE4, NXPH4, OBSL1, OLFM4, ONECUT3, OTULINL, OXGR1, PALM, PAQR8, PARM1, PDX1, PDZK1IP1, PF4, PHGR1, PIGR, PIGZ, PLA2G4F, PLCB4, PLEKHG6, PLIN4, POF1B, POU5F1B, PPARG, PPP1R14C, PPP1R14D, PPP1R1B, PRAP1, PRDX5, PROM1, PRR15, PRRT2, PRSS8, PTGIS, PTPRD, PTPRO, PTPRU, QPCT, QPRT, RAMP1, RASL11A, REG3A, REP15, RETNLB, RGS2, RNF128, RNF186, RNF43, RPL36A, RPS3A, RPS6KA6, RUBCNL, SAMD5, SATB2, SCD, SCT, SELENBP1, SERPINE1, SFRP2, SGK2, SHH, SLC12A2, SLC26A3, SLC39A5, SLC43A3, SLC44A4, SLC51B, SLC5A1, SLC5A2, SMIM22, SNCG, SOX2, SPAG1, SPHK1, SPINK1, SPINK4, SPP1, SQLE, ST6GALNAC1, STAB1, STX19, SUCLG2, SULT1B1, SULT2B1, TCN1, TFCP2L1, TFF1, TFF3, TGFB3, TGFBI, THBS1, THBS2, THBS4, TMEM238L, TNFSF14, TNNC2, TNNT1, TNS1, TNS4, TRABD2A, TREM2, TRIB2, TRIM31, TSPAN1, TSPAN6, TSPAN8, TSPO2, TST, TTPA, TUBB6, UCHL1, UCN2, UGT2A3, UPK1A, VAV3, VCAN, VGF, VIL1, VSIG4, WNK4, WNT10A, WWTR1, YJEFN3, ZG16, ZNF460, ZNF703
Column: Table_3.csv--SYMBOL
Caption: Click here for additional data file

Paper: PMC9302538
